Paper: PMC11904818
Gene lists read by software from the paper's tables and supplementary files (Rummagene). Names were converted to human gene symbols, whatever the organism studied; row order is not kept.

Column: JCSM-16-e13752-s002.pdf-2-AGTR1
Genes (5): AGBL1, SRSF12, SUSD1, TPM1, ZDHHC14

Column: JCSM-16-e13752-s002.pdf-5-RARBUBE2E2ENSSSCG00000004520MED12L
Genes (5): DZIP3, GPR137C, PLN, RSPO3, SLC35F1

Column: JCSM-16-e13752-s016.pdf-0-GALNT16
Genes (20): ADIPOQ, AFF3, CDH13, CNKSR2, COL12A1, EFEMP1, ELMO1, HHIP, IL1RAPL2, KIAA1217, NEGR1, PDE1C, PIEZO2, PTCH1, SEMA5A, SLIT2, SNTB1, THSD7B, TRDN, ZBTB7C

Column: JCSM-16-e13752-s012.pdf-1-ENSSSCG00000055221
Genes (16): COL1A1, COL1A2, COL3A1, DCN, FN1, GSN, MYH4, MYH7, MYL2, PDLIM7, PHKB, SPARC, TNNC1, TNNT1, TPT1, TRDN

Column: JCSM-16-e13752-s012.pdf-1-TPM1
Genes (18): APOD, COL1A1, COL1A2, COL3A1, DCN, GAPDH, GSN, IGFBP6, ITIH4, MAP2K1, MPZ, MYH4, MYL2, PDLIM7, SLN, SPARC, TNNC1, TPT1

Column: JCSM-16-e13752-s010.pdf-0-FBLN5
Genes (25): ABI3BP, ANGPTL1, APOD, BMP5, CCN1, CD109, COL12A1, COL14A1, COL15A1, COL6A3, CST3, FN1, GHSR, GPX3, GSN, HMCN1, HPSE2, LAMB1, SEMA3C, SEMA3E, SERPINH1, SLIT2, TECTA, TFPI2, THSD4

Column: JCSM-16-e13752-s010.pdf-0-Unnamed_2
Genes (24): ACTG1, B2M, CD81, CFD, CLEC3B, COL15A1, COL3A1, COL6A1, CST3, CTSB, CXCL10, GPX3, GSN, IGF2, IGFBP7, ISG15, LTBP4, MMP2, MYOC, PCOLCE, PSAP, SERPING1, SPARC, TPT1

Column: JCSM-16-e13752-s011.xlsx-Major_cell_population-Endothelial_cells
Genes (5): CDH5, ESAM, KDR, PECAM1, TEK

Column: JCSM-16-e13752-s001.xlsx-Sheet1-gene_id
Genes (193): ACTA1, ACTN2, ACYP2, ADIPOQ, AK1, AKAP9, ANKRD23, APOD, APOE, ASB2, ATF3, ATF4, ATP2A2, ATP5MC3, B2M, BCAS2, C1QA, C1QB, C1QC, C1R, C1S, C3, CALM1, CAV3, CCL19, CCL2, CCNG1, CHCHD2, CLEC14A, CMBL, CMYA5, COL14A1, COL1A1, COL1A2, COL3A1, COL4A2, COL5A1, COL6A1, COX6A2, COX7A1, COX7C, CRYAB, CSRP3, CTSC, CUL3, DES, DYNLL1, EEF1A1, EEF1B2, EFCAB7, EIF1AX, EIF3J, EIF4EBP1, EIF4G2, FABP4, FAM162A, FLNA, FN1, FOS, FSTL1, FTL, GALNT1, GAPDH, GET3, GNG10, GPX1, GSN, H2AZ2, HINT1, HJV, HLA-DRA, HSP90AB1, HSPB8, IFI6, IGFBP5, IGFBP7, ITIH4, KLF10, KLF2, KLHL41, LAPTM4A, LIMCH1, LPL, LUM, MAP2K1, MGP, MIF, MT-ATP8, MT-CO1, MT-CYB, MT-ND1, MT-ND2, MT-ND3, MT-ND5, MTARC2, MTHFD1, MYBPC1, MYBPH, MYH1, MYH11, MYH7, MYL2, MYL3, MYLK2, MYOM1, MYOZ1, NCAM1, NDUFB5, NDUFB6, NDUFB9, NES, NEXN, NME2, NR4A3, NRAP, NREP, OAS2, P2RX5, P4HB, PDK4, PDLIM3, PDLIM7, PEA15, PFKFB3, PFKM, PHYH, PI16, PKIA, POLR2F, PPP1R14C, PRKAR1A, PYGM, RAMP1, RPL15, RPL22, RPL23A, RPL26, RPL29, RPL3, RPL32, RPL35A, RPL37, RPL9, RPLP0, RPS12, RPS13, RPS18, RPS27A, RPS27L, RPS3A, RPS4X, RPS8, RRAD, S100A10, S100A11, S100A6, SEC62, SHISA2, SLC25A4, SMPX, SNRPD2, SOD3, SUCLG1, THBS4, TMA7, TMEM52, TNNC1, TNNC2, TNNI1, TNNI2, TNNT1, TOB2, TPI1, TPT1, TUBA1B, TUBB, TXNIP, TYROBP, UBC, UBE2D2, UCP3, UGP2, ULK1, UQCRQ, VCL, VWF, WWP1, XIRP2, YBX3, YTHDC1, ZFP36, ZFP91, ZNF106

Column: JCSM-16-e13752-s009.xlsx-Sheet1-gene_id
Genes (70): ACTA2, ACTG1, ATP5MC2, B2M, C1S, CCN2, CD74, CD81, CFD, CLEC3B, COL15A1, COL1A1, COL1A2, COL3A1, COL4A1, COL4A2, COL6A1, COX7A1, CST3, CTSB, CXCL10, DCN, DDX39B, DUSP1, EEF1A1, EIF3H, ENO3, FLNA, FN1, GPX3, GSN, HSPG2, IFI6, IGFBP7, ISG15, LDHA, LTBP4, MARCKS, MGP, MMP2, MYH1, MYH11, MYL11, MYL6, MYL9, MYOC, MYOZ3, PABPC1, PCOLCE, PLIN4, PSAP, PTMA, RPL22, RPL23, RPL26, RPS8, SERPING1, SPARC, TAGLN, TMSB10, TMSB4X, TPT1, TRIM63, TSPAN3, TXNIP, UBE2B, UQCC2, UQCR11, VIM, XIRP2

Column: JCSM-16-e13752-s003.xlsx-Sheet1-gene_id
Genes (195): ACTA1, ACTA2, ACTG1, ACTN3, ACYP2, ADIPOQ, ADIPOR2, ADIRF, ADSS1, AMDHD2, AMPD1, ANXA2, AP2M1, APOD, APOE, ASPH, ATP2A1, B2M, C1QA, C1QB, C1QC, C1QTNF1, C1R, C1S, CALR, CAPNS1, CASQ1, CAV3, CAVIN3, CCDC80, CCL19, CD63, CD74, CFD, CHCHD2, CLEC14A, CLEC3B, CLU, COL14A1, COL1A1, COL1A2, COL3A1, COL4A1, COL4A2, COL5A1, COL6A1, COL6A3, COX17, CST3, CTNNB1, CTSV, CXCL10, DCAF6, DCN, DDX1, DNASE1L1, DYNC1I2, ECHS1, EEF1A1, EGF, EMC6, FABP4, FASN, FBL, FHL3, FN1, FOS, FSTL1, GADL1, GALNT1, GHITM, GMPR, GNG10, GNLY, GPI, GPX1, GPX3, GSN, HTRA1, IFI30, IFI6, IGFBP5, IGFBP6, IGFBP7, IRF2BP2, ITM2B, KLF2, KLF6, LAP3, LAPTM4A, LDHA, LGMN, LMNA, LMOD2, LPL, LTBP4, LUM, MGP, MIF, MMP2, MRC2, MRPL17, MT-CO2, MYBPC2, MYH1, MYH7, MYL2, MYL6, MYOC, MYOM2, NDUFB5, NRAP, OGDH, OSER1, P4HB, PARK7, PDIA3, PFKM, PGK1, PHKB, PI16, PKM, PLPP7, PSAP, PSMD1, PSMD2, PSMD8, PTMA, PYGM, RACK1, RAF1, RBM8A, RHEB, RNASE4, ROMO1, RPL23, RPL26, RPL27A, RPL3, RPL36, RPL37, RPL37A, RPL38, RPL9, RPLP0, RPLP1, RPS12, RPS13, RPS15, RPS16, RPS27L, RPS29, RTRAF, S100A10, S100A11, S100A6, SAR1B, SCARB2, SDF4, SERPINF1, SERPING1, SHISA2, SLN, SNRPD2, SOD3, SPARC, SSPN, SYNGR2, TAGLN, THBS4, TMBIM6, TMEM223, TMSB10, TMSB4X, TNNI1, TNNT1, TNXB, TSPAN3, TSPO, TUBA1B, TYROBP, UBB, UBE2L6, UBR3, ULK1, VCL, VCP, VIM, VWF, WWP1, XIRP2, YTHDC1, ZCCHC24, ZFAND6, ZNF106

Column: JCSM-16-e13752-s004.xlsx-Sheet1-GeneName
Genes (391): ABI3BP, ABLIM1, ACER3, ACKR3, ACTA1, ADAM22, ADAM33, ADAMTS10, ADAMTS9, ADAMTSL1, ADD3, ADGB, ADRA1A, AFF3, AGAP1, AGL, AGTR1, AHI1, AK5, AKAP12, AKIRIN1, AMPD1, ANGPTL1, ANKRD23, ANKRD28, ANKRD44, ANKS1B, ANXA2, ANXA5, APAF1, APLF, APOD, ARHGAP24, ARHGAP29, ARHGAP32, ARID5B, ASAP2, ATP2B4, ATRNL1, BMP5, BMP6, BMPR2, BTBD19, C1S, C1orf185, CA10, CACNA1C, CADM1, CADM2, CAMK1D, CAV1, CCN1, CD109, CD34, CD44, CD9, CDH13, CDH18, CDK14, CDO1, CEMIP2, CENPP, CFD, CGNL1, CHST9, CLCN5, CLIP1, CLK1, CMTM8, CNTN3, COL12A1, COL14A1, COL15A1, COL1A2, COL4A1, COL4A2, COL6A3, COLEC12, COQ10B, CPT1A, CRADD, CST3, CTNNA1, CYTH3, DAB1, DACH1, DAPK1, DCBLD1, DCHS2, DENND2A, DEPTOR, DIAPH1, DLC1, DNAJB1, DNAJC13, DOCK11, DOCK3, DPH6, DPY19L1, DPYSL3, DST, DYRK1A, EFNA5, EIF2AK2, ELMO1, ENPP1, ENPP2, EPHA3, EPSTI1, ERC2, ESF1, EXOC6B, EZR, F3, FADS2, FBLN5, FKBP5, FLNB, FLNC, FMO2, FN1, FOCAD, FOS, FOXO3, FOXP1, FRMD6, FST, GALNT16, GAREM1, GARRE1, GHSR, GLCCI1, GNA14, GNAI1, GPC3, GPC5, GPSM2, GPX3, GRID1, GRID2, GRIN2B, GSN, GULP1, HECW2, HEG1, HERC6, HLF, HMCN1, HOXA5, HPSE2, HS3ST5, HSD11B1, HSPA12B, HSPB1, HTT, HYCC1, IFI44, IFI44L, IFI6, IFIH1, IKZF2, IL1R1, IL1RAP, IL1RAPL1, INO80D, IQGAP2, IRS1, ITGA8, ITPR1, JUN, JUP, KCNJ3, KCNK13, KCNK2, KCNQ1, KIAA1217, KIFAP3, KLF9, KLHL13, KLHL15, KLHL3, KMT5B, LAMB1, LCORL, LDLR, LDLRAD4, LIFR, LMNA, LPIN1, LPP, LRBA, LRCH1, LRP1B, LRRC7, LUM, LVRN, MAGI1, MAML3, MAN2A1, MAP2K6, MAP3K20, MAPK10, MARCHF3, MBNL1, MCC, MCTP2, MEF2C, MEOX2, MGP, MICU2, MLF1, MLIP, MME, MMP16, MOSPD2, MSL2, MSRB3, MT-CO2, MT-CYB, MTR, MTUS1, MX1, MYBPC2, MYCBP2, MYH4, MYL11, MYO1E, MYOF, MYOT, NARF, NBAS, NCOA3, NDRG2, NEB, NECAB1, NEGR1, NEXN, NFATC1, NFKBIZ, NHSL1, NIBAN1, NID1, NOL8, NPAS2, NR3C2, NR4A1, NRAP, NREP, NRK, NRXN1, NTM, OAS2, OBSCN, OPCML, P3H2, PAG1, PAPPA, PARM1, PCDH19, PDE10A, PDE1A, PDE1C, PDE3B, PDE4DIP, PDE5A, PDLIM3, PDLIM5, PDPN, PELI2, PHF21A, PIEZO2, PKD2, PLA2R1, PLCB1, PLCE1, PLD1, PLEKHA2, PLS3, PLXDC1, PNN, PRKG1, PYGM, RAB28, RAB30, RAD50, RALGPS2, RASAL2, RASSF1, RASSF3, RASSF5, RBFOX1, RERG, RETREG1, RFX2, RGS6, RHOBTB3, RIPOR3, RNF144B, RNF19A, RNF24, ROBO2, ROR2, RUNX1, RUNX2, RXFP1, RYR1, SAT1, SCMH1, SEC24D, SELENBP1, SEMA3C, SEMA3E, SEMA5A, SERPINH1, SESN3, SETX, SGCD, SLC16A10, SLC16A12, SLC40A1, SLCO3A1, SLIT2, SLMAP, SMOC1, SNX24, SORBS1, SOX6, SP140, SPARC, SPON1, SPRY1, SPSB1, SPTBN1, SREBF2, SRPK2, SRSF7, SSH2, ST8SIA1, STAT1, STT3B, SULF2, SVEP1, TASP1, TBC1D8, TCF12, TECTA, TEF, TFPI, TFPI2, THSD4, TIMP3, TLK1, TLN2, TMEM150C, TMEM232, TMSB4X, TMTC1, TNFAIP6, TNIK, TNNI2, TNNT3, TNS1, TRDN, TRERF1, TRPS1, TTLL7, UACA, UBB, UBC, UBE2B, UBE2E1, UBE2E2, UGDH, UGGT2, USP18, VEGFC, VEGFD, VIM, VIT, VKORC1L1, WASF3, WDR17, XIRP2, YTHDC2, ZBTB16, ZFHX3, ZHX3, ZMIZ1, ZNF133, ZNF827, ZNFX1

Column: JCSM-16-e13752-s008.xlsx-myofibers-GeneName
Genes (322): AASS, ABCC1, ABHD2, ACADM, ACOT13, ACSL1, ACTN2, ADAM9, ADAMTS20, ADAMTSL1, ADIPOR2, ADSS1, AGL, AGPAT5, ALPK2, AMOT, AMOTL1, ANGPT1, ANK1, ANKRD1, ANKRD23, ANKRD28, ANKRD33B, ANKRD44, APOBEC2, AR, ARG2, ARID3B, ASB15, ASB4, ATF3, ATG7, ATP1A2, ATP1B1, ATRNL1, AVIL, B3GALNT2, BAG3, BCAS3, BCL2, BCL6, BEST3, BLTP1, BMAL1, BTC, CACNG1, CADM1, CCDC91, CDK6, CEP112, CFAP54, CFAP70, CHD7, CKM, CLASP1, CMYA5, CNKSR2, CNKSR3, COMMD10, COQ8A, CPED1, CPT1B, CREB5, CRIM1, CRYBG3, CTBP2, DAG1, DAPK2, DCC, DDIT3, DENND1B, DENND2C, DIAPH1, DNAJB4, DOK5, DPF3, DPT, E2F3, EEPD1, EGF, EIF4G2, EMCN, EML1, EMP2, ENAH, ENO3, ENOX2, ENPEP, EPB41, EPHA5, EPM2A, ERBB4, ETFDH, EYA4, FAM117B, FAM13A, FBP2, FHOD3, FKBP5, FNDC3B, FNTB, FOXO1, FOXO3, FOXP1, FRAS1, FRMD4B, FRMPD4, GAB1, GALNT17, GANC, GDNF, GHR, GLS, GMPR, GOLGB1, GRB10, GRIA4, HADHB, HDAC8, HDAC9, HOMER2, HSDL2, HSPB1, IFRD1, IGF1R, IKZF2, IL6R, INSR, IQCK, IRS1, KBTBD8, KCNMA1, KCNQ5, KIAA1217, KLF9, KLHL24, KLHL31, KPNA3, KPNA4, LAMC1, LARP1B, LCLAT1, LIFR, LMCD1, LPIN1, LRIG1, LRMDA, LRP6, MACO1, MAP2K6, MBNL1, MCCC2, MCF2L2, MEF2A, MICU1, MINDY2, MLXIP, MN1, MSS51, MTFR2, MTUS1, MYH1, MYH4, MYLK2, MYOT, MYOZ2, NAV3, NCAM1, NFATC1, NFIA, NOS1, NR3C2, NR4A1, NR4A3, NRAP, NRG4, NRIP1, NT5C2, OSBPL6, OXCT1, P4HA1, PARD3B, PARVA, PATL1, PDE4B, PDE5A, PDE7B, PDK4, PDLIM3, PEAK1, PEBP4, PFKFB3, PFKM, PHKB, PHTF2, PIK3C2B, PKP4, PLCB1, PLPP1, PLPPR4, PLS3, PNRC1, PPARA, PPARGC1A, PPM1B, PPM1K, PPP1R9A, PPP2R5A, PPP3CA, PPTC7, PRKCE, PRKG1, PTPN14, QTMAN, RAB7A, RAD51B, RALGAPA1, RASGRP3, RASSF8, RBFOX2, RBMS1, RCSD1, RETREG1, REV3L, RFX6, RHBDD1, RNF115, RNF122, RNF144B, RNF150, RPS6KA3, RRAD, RUNX1, RXRG, SASH1, SBK1, SEPTIN1, SEPTIN6, SETBP1, SGCD, SH3BP5, SH3KBP1, SH3PXD2A, SH3RF2, SIK3, SLAIN2, SLC10A1, SLC12A2, SLC19A2, SLC1A3, SLC25A36, SLC35A3, SLC38A2, SLC38A4, SLC39A10, SLC4A4, SLC4A7, SLC7A2, SLC7A8, SLC8A3, SLMAP, SLN, SMPX, SMYD3, SNTB1, SORBS1, SPAG16, SPINK8, SPTB, SRPK2, SRSF12, SSH2, SSPN, ST8SIA2, STAC, STON2, SULF1, SUSD1, SWAP70, SYNRG, TBC1D4, TCF7L2, TEAD1, THSD4, TLCD4, TLN2, TMC7, TMEM120B, TMEM131, TMEM131L, TMEM233, TMOD1, TMOD3, TNIK, TOB2, TPK1, TRAK1, TRPM3, TSFM, TTC21B, TTC7B, UBC, UBE2G1, UCP3, USP2, USP25, USP53, VCL, VGLL4, VPS37B, VTI1B, WDR26, WDR47, XIRP2, YAP1, YBX3, ZBTB16, ZFAND5, ZFPM2, ZNF385B, ZNF704, ZNRF3

Column: JCSM-16-e13752-s014.xlsx-Sheet1-TB_vs_Duroc_MuSCs
Genes (29): ADAMTS16, ATRN, BTC, C1QTNF3, CALR, CD9, COL15A1, COL5A3, COL8A1, CP, CRIM1, CUBN, FBN2, FGL2, HMCN1, HMCN2, IGF2, IGFBP5, LAMB1, LRIG1, NAV2, NTN4, OLFML2A, OLFML2B, PON1, SERPINH1, SPARCL1, TGFBR3, THSD4

Column: JCSM-16-e13752-s014.xlsx-Sheet1-FAPs-high_vs_FAPs-low_TB; JCSM-16-e13752-s005.xlsx-Sheet1-FAPs-high_vs_FAPs-low_TB
Genes (28): B2M, CCN2, CFD, CLEC3B, COL15A1, COL1A1, COL1A2, COL3A1, COL4A2, COL6A1, CST3, CTSB, CXCL10, DCN, FN1, GPX3, GSN, IGF2, IGFBP7, ISG15, MGP, MMP2, MYOC, PCOLCE, PSAP, SERPING1, SPARC, TPT1

Column: JCSM-16-e13752-s005.xlsx-Sheet1-TB_vs_Duroc_Meliod_cells
Genes (12): ADAMTS14, CCL14, CCL2, CDH13, CLSTN1, CST3, CTSH, GHSR, NMI, PDGFC, SRGN, XYLT1

Column: JCSM-16-e13752-s005.xlsx-Sheet1-FAPs-high_vs_FAPs-low_Duroc
Genes (56): ADIPOQ, ANXA2, APOD, APOE, B2M, C1QA, C1QB, C1QC, C1QTNF1, C1R, CALR, CCL19, CD63, CFD, CLEC3B, CLU, COL14A1, COL1A1, COL1A2, COL3A1, COL4A2, COL5A1, COL6A1, COL6A3, CST3, CXCL10, DCN, EGF, FN1, FSTL1, GPI, GPX3, GSN, HTRA1, IGFBP5, IGFBP6, IGFBP7, ITM2B, LGMN, LPL, LUM, MGP, MIF, MMP2, MYOC, PDIA3, PGK1, PI16, PSAP, RNASE4, SERPINF1, SERPING1, SPARC, THBS4, TNXB, VWF

Column: JCSM-16-e13752-s005.xlsx-Sheet1-TB_vs_Duroc_FAPs-high
Genes (31): ADIPOQ, APOD, APOE, C1QA, C1QB, C1QC, C1R, C3, CCL19, COL14A1, COL1A1, COL3A1, COL4A2, COL5A1, CTSC, FN1, FSTL1, GSN, HJV, HSP90AB1, IGFBP5, IGFBP7, ITIH4, LPL, LUM, MGP, MIF, PI16, THBS4, TPT1, VWF
